Paper: PMC7111521 (part 4 of 4)
Gene lists read by software from the paper's tables and supplementary files (Rummagene). Names were converted to human gene symbols, whatever the organism studied; row order is not kept.

Column: supp_gr.255463.119_Supplemental_Table_S5_circRNA-miRNA-mRNA_starBase.xlsx-Target_genes_vs_diseases-Targets_of_the_identified_ASD-associated_circRNA-miRNA-mRNA_axes
Caption: Supplemental Material
Genes (2295): AARS1, AASDHPPT, ABCA5, ABCA9, ABCB10, ABCC5, ABCC6, ABCC9, ABHD10, ABHD17B, ABHD2, ABHD4, ABRA, ABRAXAS2, ACAP2, ACAT1, ACOX1, ACSL1, ACSL3, ACSL4, ACSL6, ACTR10, ACTR1B, ACTR3, ACVR2B, ADAM10, ADAM12, ADAM22, ADAMTS1, ADAMTS5, ADAMTSL1, ADAT2, ADD1, ADGRB3, ADGRL2, ADNP2, ADO, ADSS2, AFF1, AFF4, AFG2A, AGGF1, AGO3, AGPAT5, AHNAK, AIDA, AIF1L, AIMP1, AIRIM, AKAP1, AKAP10, AKAP11, AKAP19, AKAP7, AKAP9, AKR1A1, ALAD, ALDH3A2, ALG6, ALG8, ALKBH8, AMD1, AMIGO1, AMN1, ANAPC16, ANAPC7, ANGEL2, ANK2, ANK3, ANKIB1, ANKRA2, ANKRD10, ANKRD12, ANKRD13A, ANKRD17, ANKRD28, ANKRD29, ANKRD40, ANKRD44, ANKRD52, ANKS1B, ANLN, ANO3, ANOS1, ANP32A, ANP32E, ANXA6, ANXA7, AOPEP, AOX1, AP1G1, AP1S2, AP1S3, AP3M2, AP3S1, AP4E1, APAF1, APBB2, APC, APIP, APLP1, APOLD1, APOO, APP, APPL1, APPL2, ARAP2, ARCN1, AREL1, ARFGEF1, ARFGEF2, ARHGAP26, ARHGAP42, ARHGEF15, ARHGEF18, ARHGEF9, ARID3A, ARID4A, ARID4B, ARIH1, ARIH2, ARK2C, ARL1, ARL5B, ARL6IP1, ARL6IP5, ARL8B, ARMC1, ARMC8, ARMCX3, ARMH1, ARNT, ARPC2, ARPP19, ARRDC4, ASB4, ASB7, ASH1L, ASPH, ASPSCR1, ATF4, ATG2B, ATG3, ATL2, ATL3, ATM, ATOSA, ATP10B, ATP11B, ATP13A3, ATP1A1, ATP1B1, ATP1B3, ATP2B1, ATP5F1A, ATP5F1C, ATP5F1E, ATP5MC3, ATP5MJ, ATP5PB, ATP6V1A, ATP6V1B2, ATP6V1D, ATP6V1E1, ATPAF1, ATR, ATRNL1, ATRX, ATXN3, ATXN7L3B, AZI2, AZIN1, B4GALT6, BAALC, BACH2, BAG2, BAG4, BAZ1A, BAZ2B, BBIP1, BBS7, BBX, BCAT1, BCL2L11, BCL2L2, BCOR, BECN1, BEND6, BEST1, BEST4, BET1, BICC1, BIRC3, BIRC6, BLOC1S2, BLOC1S4, BLOC1S6, BMAL2, BMI1, BNIP3L, BOD1L1, BOLA3, BORA, BRAF, BRINP1, BRK1, BRMS1L, BRWD1, BSDC1, BST2, BTBD1, BTBD10, BTBD3, BTN2A2, BUD13, BZW1, C10orf88, C11orf24, C19orf12, C1orf174, C21orf91, C2CD5, C2orf69, C2orf80, C3orf38, C3orf62, C5AR1, C5orf22, C5orf24, C7orf25, C8orf33, CAB39, CACNA2D3, CACNB4, CACYBP, CADM2, CALM1, CALM2, CAMK2A, CAMK2D, CAMKK1, CAMSAP2, CAMTA1, CAND1, CARHSP1, CASD1, CASK, CASP3, CASP4, CASP8AP2, CAV2, CBFB, CBLN1, CBLN4, CBR4, CBX3, CBX5, CCDC102B, CCDC138, CCDC14, CCDC141, CCDC148, CCDC186, CCDC28A, CCDC47, CCDC6, CCDC82, CCDC91, CCKBR, CCNA2, CCNC, CCNE2, CCNT1, CCNT2, CCP110, CCSER1, CCT3, CCT4, CCT5, CCT6A, CCT7, CD38, CD44, CD47, CDADC1, CDC23, CDC27, CDC42, CDC42BPA, CDC42EP2, CDC42SE2, CDC50A, CDC5L, CDC7, CDCA7L, CDH10, CDH13, CDK13, CDK14, CDK16, CDK17, CDK4, CDK6, CDK8, CDKAL1, CDKN1A, CDKN1B, CDKN3, CDON, CDS1, CDS2, CEACAM6, CELF1, CELSR2, CEMIP, CEP120, CEP350, CEP41, CEP43, CEP44, CEP83, CEP85, CEP85L, CEP97, CEPT1, CERS2, CERT1, CFAP20, CFAP263, CFL2, CFLAR, CFTR, CHAMP1, CHCHD7, CHD1, CHGB, CHIC1, CHKA, CHM, CHMP3, CHMP5, CHMP7, CHN1, CHRDL1, CHST9, CILK1, CIRSR, CISD1, CISD2, CKAP5, CLASP1, CLASP2, CLCC1, CLCN3, CLCN5, CLDN18, CLIC4, CLK4, CLTC, CLVS1, CLVS2, CMPK1, CNEP1R1, CNIH1, CNN3, CNOT1, CNOT6, CNOT6L, CNOT7, CNRIP1, CNTFR, CNTN4, COA7, COCH, COG3, COL12A1, COL19A1, COL1A2, COL24A1, COL25A1, COL9A2, COMMD4, COMMD9, COPA, COPB2, COPG1, COPS2, COPS5, COPZ1, COPZ2, COQ10A, COQ10B, COQ9, CORO1C, CORO2A, COX11, COX20, COX5B, COX7A2L, CPB1, CPD, CPE, CPEB1, CPEB3, CPLANE1, CPOX, CPSF6, CPSF7, CPT2, CREB1, CREBL2, CREBRF, CRHBP, CROT, CS, CSDE1, CSNK1G3, CSNK2A1, CSPP1, CSRNP1, CSRNP2, CSRNP3, CSTF2, CTCF, CTDSP2, CTDSPL2, CTNNB1, CTPS1, CTPS2, CTTNBP2, CUL1, CUL2, CUL3, CUL4A, CUL5, CXCL5, CXXC5, CYB561A3, CYBRD1, CYP7B1, CYRIB, CZIB, DAAM1, DACT1, DCAF13, DCAF16, DCAF4L1, DCAF6, DCAF8, DCBLD1, DCBLD2, DCC, DCDC1, DCDC2, DCP2, DCTN4, DCUN1D1, DCUN1D4, DDAH1, DDHD2, DDIT3, DDR1, DDX1, DDX17, DDX21, DDX3X, DDX42, DDX46, DDX6, DEK, DENND1B, DENND6A, DENR, DEPDC1, DEPTOR, DERL2, DESI2, DFFA, DGKE, DGKH, DHCR24, DHFR, DHTKD1, DHX29, DHX32, DHX9, DICER1, DIP2B, DIPK1A, DIPK2A, DIRAS1, DIRAS2, DIS3, DIXDC1, DKK3, DLD, DLEU7, DLG1, DMBT1, DMD, DMTF1, DMXL1, DNA2, DNAAF10, DNAAF9, DNAJA4, DNAJB14, DNAJB9, DNAJC10, DNAJC12, DNAJC13, DNAJC15, DNAJC24, DNAJC27, DNASE1, DNM3, DOCK1, DPH5, DPP10, DPY19L1, DPY19L4, DPYD, DPYSL2, DPYSL5, DR1, DRAM1, DRC10, DST, DSTN, DSTYK, DTX3L, DUSP10, DUSP11, DUSP6, DUT, DYNC1H1, DYNC1LI2, DYNC2H1, DYNLT3, DYNLT5, E2F3, ECHDC1, ECPAS, EDEM1, EDEM3, EDIL3, EEA1, EEF1E1, EFCAB14, EFR3A, EFS, EGLN2, EGR1, EHBP1, EID1, EIF1AX, EIF2B1, EIF2D, EIF2S1, EIF4A2, EIF4E, EIF4E2, EIF4E3, EIF4EBP2, EIF4G2, EIF5, EIF5A2, ELAPOR1, ELAVL2, ELAVL4, ELK3, ELK4, ELMOD2, ELOB, ELOVL4, ELOVL6, ELP2, EMB, EMC3, EMC4, EML6, EMP2, ENOPH1, ENOX2, ENPP2, ENPP4, ENPP5, ENSA, ENTPD1, EPB41L4B, EPDR1, EPHA7, EPM2A, EPM2AIP1, EPRS1, EPS15, ERBB3, ERC2, ERCC6, ERCC8, ERGIC2, ERI1, ERMN, ERMP1, ERRFI1, ESRRG, ESYT2, ETFRF1, ETS1, ETS2, ETV1, EVI2A, EVI5, EXOC1, EXOC5, EXT2, EXTL2, EXTL3, EZR, F2RL1, F8, FABP3, FAHD1, FAM107A, FAM107B, FAM110C, FAM133B, FAM135A, FAM13C, FAM171B, FAM217B, FAM220A, FAM229B, FAM3C, FAM43A, FAM76A, FAM81A, FAM8A1, FANCM, FAR1, FARP1, FARSB, FASTKD5, FAXC, FBN1, FBXL2, FBXL3, FBXO21, FBXO3, FBXO36, FBXW7, FCHO2, FDFT1, FDPS, FEM1B, FEM1C, FERRY3, FGD4, FGF1, FGF12, FGF14, FGF9, FGFR1OP2, FGFR4, FHIP2A, FIBIN, FKBP10, FMR1, FNBP4, FNDC3B, FNIP1, FNIP2, FNTA, FOCAD, FOSL1, FOXJ3, FOXN2, FOXO1, FOXO3, FOXP2, FRA10AC1, FRMD5, FRMD6, FRY, FRZB, FSTL1, FSTL5, FTL, FUT9, FXR1, FXR2, FZD1, FZD6, G2E3, G3BP1, G3BP2, GAB1, GABPA, GABPB2, GABRA1, GABRA3, GABRB2, GABRG2, GAD1, GALC, GALK2, GALNT1, GALNT12, GALNT13, GALNT7, GAP43, GARNL3, GATM, GCC2, GCFC2, GCLC, GCNT4, GDI2, GEMIN8, GEN1, GFM2, GFPT1, GGH, GHITM, GIGYF1, GIGYF2, GIT2, GK5, GLCCI1, GLCE, GLDC, GLDN, GLIS3, GLRB, GLS, GLT8D1, GLUD2, GLYR1, GMCL1, GMFB, GMPS, GNA12, GNAQ, GNB1, GNB5, GNG12, GNPDA1, GNPDA2, GNPTAB, GNS, GOLGA4, GOLGA7, GOLGA7B, GOLGA8A, GOLGB1, GOLIM4, GOLPH3L, GOLT1B, GOPC, GORAB, GOSR1, GPAT3, GPATCH11, GPCPD1, GPM6A, GPM6B, GPR12, GPR135, GPR137B, GPR137C, GPR158, GPR161, GPR180, GPR6, GPR63, GRAMD1B, GREB1L, GRHL1, GRIA1, GRIK1, GRIK2, GRSF1, GSE1, GSKIP, GSTCD, GTF2A2, GTF2H1, GTPBP10, GXYLT1, H1-2, H2AC12, H2AC6, H4C16, H4C2, H4C5, HACE1, HAPLN1, HAPSTR1, HAT1, HBS1L, HCCS, HCFC2, HCN1, HDAC8, HDGFL3, HDHD2, HDIP1, HEATR1, HECTD1, HECTD2, HECTD4, HECW2, HERC1, HERC4, HEXIM1, HHIP, HIGD1A, HIP1, HIVEP1, HLCS, HLF, HLTF, HMG20A, HMGA1, HMGB1, HMGCS1, HMGN2, HMGN3, HNRNPA1, HNRNPA3, HNRNPD, HNRNPDL, HNRNPH2, HNRNPK, HNRNPM, HNRNPU, HNRNPUL2, HOMER1, HOOK1, HPS5, HS3ST5, HS6ST2, HSD11B1, HSD17B12, HSDL1, HSPA2, HSPA4L, HSPA6, HSPA8, HSPA9, HTR1F, HTR2C, HTR5A, HYCC1, HYCC2, IARS1, ICA1L, ICMT, ICOSLG, IDE, IDI1, IFIT1, IFNAR1, IGF1R, IGF2, IGSF3, IL17RD, IMPA1, INA, ING3, INPP5A, INPP5F, INSIG2, INTS2, IPCEF1, IPO13, IPO5, IPO7, IPO8, IQCB1, IQCK, IREB2, IRF2, IRF2BP2, IRGQ, ITGA11, ITM2B, ITPR1, ITPRID2, ITPRIP, ITSN2, JADE1, JAK3, JAM2, JMJD1C, JMY, JOSD1, JRKL, JUNB, KAT14, KAT2B, KAT6A, KBTBD2, KBTBD3, KBTBD6, KBTBD8, KCNAB1, KCND2, KCNH8, KCNJ2, KCNK1, KCNT2, KCTD1, KCTD18, KCTD2, KDM4C, KDM6B, KDR, KHNYN, KIAA0232, KIAA1549L, KIAA1586, KIAA1755, KICS2, KIF21A, KIF2A, KIFBP, KIT, KITLG, KIZ, KLF7, KLHDC10, KLHDC3, KLHL14, KLHL15, KLHL2, KLHL24, KLHL3, KLHL42, KLHL9, KMT2A, KMT2E, KMT5B, KPNA5, KPNA6, KRABD5, KRAS, KREMEN1, KRIT1, KRT18, KTN1, L2HGDH, LAMTOR3, LANCL1, LCA5, LDHA, LDHB, LDLRAD4, LEAP2, LEMD3, LEPR, LETMD1, LHFPL6, LIN28B, LIN52, LIN54, LIN7C, LINGO4, LIPA, LMAN1, LMBR1L, LMLN, LMO4, LNP1, LNPEP, LONRF1, LOX, LPAR1, LPGAT1, LRATD1, LRCH1, LRCH3, LRFN4, LRP12, LRP1B, LRP2, LRPPRC, LRRC40, LRRC58, LRRC8B, LRRTM4, LRTOMT, LSAMP, LSG1, LSM11, LSMEM1, LTA4H, LTAP1, LTN1, LUC7L3, LURAP1L, LYRM4, LYRM7, LYSMD1, LYSMD2, LYSMD4, LYST, LZTFL1, MACF1, MACIR, MAD2L1BP, MAFF, MAFK, MAGI2, MAP2K4, MAP2K5, MAP3K12, MAP3K2, MAP3K4, MAP3K7, MAP3K8, MAP4K3, MAP7, MAP7D2, MAP9, MAPK10, MAPK6, MAPK8, MARCHF4, MARCHF6, MARCHF8, MARK1, MASP1, MASTL, MBD2, MBD5, MBLAC2, MBNL1, MBNL2, MCAM, MCCC1, MCL1, MCM6, MCM9, MDGA2, MDH1, MDK, MDM2, MDN1, MEA1, MEAF6, MED17, MED19, MED27, MED7, MEGF10, MEIS1, MEOX2, MEPCE, MERTK, METAP1, METTL15, METTL18, METTL4, MFAP3, MFF, MIA2, MIA3, MIB1, MID1, MID1IP1, MIDN, MIER3, MIGA1, MINAR1, MINDY2, MKI67, MKKS, MKLN1, MKNK2, MLEC, MLLT10, MLLT3, MMD, MMP2, MMS19, MMUT, MORC3, MORF4L1, MORF4L2, MPDZ, MPHOSPH6, MPI, MPP7, MPPED2, MRAP2, MRFAP1L1, MRPL11, MRPL19, MRPL3, MRPL32, MRPL42, MRPL50, MRPS30, MRPS9, MRS2, MSH2, MSI2, MSL2, MSMO1, MSN, MT1M, MTA3, MTCH2, MTDH, MTERF2, MTERF4, MTF2, MTIF2, MTMR2, MTMR4, MTMR6, MTMR7, MTMR9, MTO1, MTPAP, MTPN, MTR, MTREX, MTRF1L, MTRR, MTX2, MTX3, MYCBP2, MYH15, MYL6, MYLIP, MYO10, MYO1B, MYO5A, MYO5C, MYO9A, MYSM1, MZT1, N4BP2L1, N4BP2L2, NAA15, NAA38, NAAA, NAB1, NACA, NACC2, NANOS1, NAP1L1, NAP1L2, NAPA, NAPG, NAV2, NBAS, NBL1, NBPF10, NCEH1, NCKAP1, NCKIPSD, NCOA2, NCOA3, NCOA7, NCOR1, NDFIP1, NDFIP2, NDRG1, NDRG3, NDST3, NDUFA1, NDUFAB1, NDUFB5, NDUFS5, NECAB1, NECAP1, NECTIN1, NEFL, NEGR1, NEK7, NELL1, NEMF, NEMP1, NET1, NETO1, NETO2, NEU3, NF1, NFE2L2, NFIL3, NFIX, NFKBIZ, NFYC, NGFR, NHLH2, NHLRC2, NHLRC3, NID1, NIPA1, NIPAL2, NIPBL, NIT2, NKIRAS1, NKTR, NLGN1, NLK, NME1, NOL11, NOL4, NOTCH2, NOVA1, NPC2, NPTN, NR1D2, NR3C1, NRG1, NRG4, NRIP1, NSD1, NSMF, NSRP1, NSUN3, NSUN7, NT5E, NUAK1, NUAK2, NUCKS1, NUCLEOLIN, NUDT10, NUFIP2, NUP214, NUP37, NUP42, NUP43, NUP93, NXPE3, NXPH1, NXT2, OBI1, ODR4, OGA, OLA1, OLFM3, OPALIN, ORMDL1, OSBPL2, OSBPL3, OSBPL8, OSBPL9, OSER1, OSMR, OTOGL, OTUD3, OXNAD1, OXR1, PABPC5, PACC1, PACRGL, PAFAH1B1, PAFAH1B2, PAFAH2, PAG1, PAK2, PAK5, PAM, PANK3, PARD3B, PARD6B, PARM1, PARP2, PARPBP, PATE2, PATE4, PATJ, PATZ1, PAX6, PAXIP1, PCBP2, PCDH9, PCGF1, PCGF3, PCM1, PCMTD1, PCMTD2, PCNA, PCSK1, PCSK6, PCYOX1L, PDCD10, PDCD6, PDE10A, PDE4D, PDE4DIP, PDE7A, PDE8A, PDHX, PDIK1L, PDK4, PDP1, PDPR, PDS5A, PDS5B, PDZD8, PEBP1, PECR, PEG3, PEX11B, PEX12, PEX3, PEX5L, PFDN1, PFKM, PFN2, PGAM1, PGBD4, PGK1, PGM1, PGM3, PGRMC1, PHAX, PHC3, PHF10, PHIP, PHKB, PHLPP2, PHTF2, PHYHIPL, PIEZO2, PIGBOS1, PIGK, PIGX, PIK3C2A, PIK3CA, PIK3CB, PIK3R1, PIK3R3, PIKFYVE, PIN4, PIP4K2A, PIP4P2, PISD, PITPNA, PJA2, PKD1, PKDCC, PKIB, PLAGL2, PLCB4, PLCD3, PLCXD3, PLD1, PLD5, PLEKHA1, PLEKHA2, PLEKHB2, PLIN5, PLP1, PLPP3, PLRG1, PLS3, PLXDC2, PMAIP1, PNISR, PNP, PNRC1, POC1B, POGZ, POLD3, POLDIP2, POLI, POLQ, POLR2B, POLR2C, POLR2G, PON2, POP1, POU6F1, PPA1, PPARGC1A, PPAT, PPEF1, PPIA, PPID, PPIG, PPIH, PPIL1, PPIP5K2, PPM1A, PPM1K, PPM1L, PPP1CB, PPP1R10, PPP1R12A, PPP1R14C, PPP1R15B, PPP1R1B, PPP1R1C, PPP1R9A, PPP2R1A, PPP2R2A, PPP2R2B, PPP2R5C, PPP2R5E, PPP3CA, PPP3R1, PPWD1, PRC1, PRDM15, PRDM4, PRDM5, PRDX3, PREPL, PRIM2, PRKAA1, PRKAA2, PRKACB, PRKAR1A, PRKAR1B, PRKCB, PRKCE, PRKCQ, PRKDC, PRMT3, PROSER1, PRPF3, PRPH2, PRPS1, PRRC1, PRSS35, PRSS56, PRTFDC1, PSAT1, PSMA5, PSMB1, PSMB5, PSMB6, PSMD11, PSMD12, PSMD14, PSMD5, PSMD7, PSPH, PTAR1, PTBP1, PTCD3, PTEN, PTGES3, PTGFRN, PTGS2, PTP4A1, PTP4A2, PTPN1, PTPN13, PTPN20, PTPN3, PTPN4, PTPRB, PTPRG, PTPRM, PTS, PTTG1IP, PURA, PWWP2A, PWWP3B, PXN, PYM1, PYROXD1, QPCT, QSER1, RAB11A, RAB11B, RAB11FIP2, RAB12, RAB18, RAB1A, RAB21, RAB23, RAB27B, RAB29, RAB2B, RAB30, RAB3B, RAB3C, RAB3GAP1, RAB3GAP2, RAB3IP, RAB5B, RAB8B, RAB9B, RABEP1, RABGAP1, RAD21, RAD50, RAD54B, RALGAPA1, RALYL, RAMAC, RAN, RANBP2, RAP1A, RAP1B, RAP2A, RAPGEF2, RAPGEF5, RAPGEF6, RARG, RARS1, RARS2, RASA1, RASGRP1, RASGRP4, RB1CC1, RBAK, RBFOX2, RBM18, RBM24, RBM25, RBM26, RBM3, RBM41, RBPJ, RC3H1, RC3H2, RCAN2, RCAN3, RCBTB1, RCN2, RDH10, REEP1, REEP5, RELA, RELCH, REPS2, RERE, REV3L, RFC1, RFK, RFX7, RGL1, RGS17, RGS2, RGS4, RGS5, RGS7BP, RHO, RHOB, RHOBTB1, RHOT1, RIC1, RIC3, RIF1, RIMOC1, RIMS3, RIOK3, RLIM, RMDN1, RMI1, RMND5A, RNASEH2A, RNF11, RNF111, RNF112, RNF121, RNF138, RNF141, RNF145, RNF180, RNF182, RNF20, RNF217, RNF24, RNF38, RNF4, RNF44, RNF7, RNF8, RNGTT, RNMT, RO60, ROBO1, ROBO2, ROCK2, RORA, RORB, RPA1, RPA2, RPAP3, RPE, RPGR, RPGRIP1L, RPL11, RPL15, RPL22, RPL27A, RPL34, RPL35A, RPL36AL, RPL37, RPN2, RPRD1A, RPS11, RPS6KA3, RPS6KA6, RPS6KB1, RRP15, RSBN1, RSPO2, RSPO3, RSRC2, RTCB, RTKN2, RTN4, RUFY2, RUFY3, RUNDC3B, RWDD2B, RWDD4, RXYLT1, S1PR1, S1PR3, SACK1G, SACM1L, SACS, SAMD12, SAMD13, SAMD9L, SANBR, SAR1B, SATB2, SAV1, SAXO6, SCAF11, SCAMP1, SCAPER, SCARB2, SCD, SCML1, SCN2A, SCN8A, SCOC, SCRN1, SDAD1, SDC4, SDR16C5, SEC14L5, SEC22C, SEC23A, SEC24B, SECISBP2L, SECTM1, SEH1L, SEL1L, SELENOT, SEMA3A, SEMA4B, SEMA6A, SEMA7A, SENP5, SENP6, SENP8, SEPSECS, SEPTIN6, SERINC1, SERINC3, SERTAD3, SESN1, SESN3, SESTD1, SETD2, SF3A3, SF3B1, SF3B3, SFMBT1, SFPQ, SFT2D2, SFXN1, SGMS2, SGPP1, SGSH, SH3BGRL, SH3D19, SH3PXD2B, SH3TC2, SHC4, SHISA9, SHOC2, SIX4, SKA2, SKIC3, SKP1, SLAIN1, SLC10A3, SLC10A7, SLC11A2, SLC12A2, SLC12A5, SLC14A1, SLC16A1, SLC16A10, SLC16A14, SLC16A6, SLC16A9, SLC17A6, SLC18A2, SLC1A2, SLC20A1, SLC22A15, SLC24A2, SLC25A16, SLC25A27, SLC25A30, SLC25A32, SLC25A36, SLC25A38, SLC25A4, SLC25A40, SLC25A46, SLC30A7, SLC31A1, SLC35A3, SLC35B2, SLC35B4, SLC35D2, SLC35F3, SLC35F5, SLC35G1, SLC37A3, SLC38A1, SLC38A2, SLC39A1, SLC39A10, SLC39A14, SLC39A6, SLC44A1, SLC44A2, SLC44A5, SLC4A10, SLC4A11, SLC4A4, SLC4A8, SLC5A12, SLC6A11, SLC7A11, SLC7A2, SLC8A1, SLC8B1, SLC9A6, SLC9B2, SLCO1C1, SLCO4C1, SLFN5, SLK, SLU7, SMAD4, SMC3, SMC4, SMIM13, SMIM14, SMIM43, SMU1, SNAP23, SNCA, SNCAIP, SNN, SNRK, SNRNP25, SNTB1, SNX1, SNX10, SNX13, SNX16, SNX18, SNX30, SNX33, SNX4, SNX5, SNX9, SOCS5, SOCS6, SON, SORT1, SOSTDC1, SOWAHC, SP3, SPAG1, SPAG9, SPARCL1, SPAST, SPCS2, SPCS3, SPECC1L, SPEN, SPIN1, SPIN2B, SPOCK1, SPOCK3, SPOPL, SPRTN, SPRY4, SPRYD7, SPSB4, SPTSSB, SQLE, SRCAP, SREBF1, SREK1, SREK1IP1, SRP19, SRP72, SRPK1, SRPK2, SRPRA, SRPRB, SRSF1, SRSF11, SRSF2, SRSF3, SS18, SSB, SSPN, SSR1, ST14, ST3GAL5, ST7, ST8SIA1, STAG1, STAM2, STAMBP, STARD4, STARD8, STAU2, STIM2, STK3, STK38L, STK39, STMN2, STOX2, STPG1, STRBP, STRN3, STT3A, STX7, STXBP5L, SUDS3, SUGT1, SUMF1, SUMO1, SUN1, SUN2, SUPT16H, SUPV3L1, SUZ12, SVIP, SYBU, SYN3, SYNDIG1, SYNJ1, SYNJ2, SYPL1, SYT1, SYT14, SYT4, SZRD1, TAB2, TACC1, TAF1, TAF11, TAF13, TAF4B, TAF5, TAFA1, TAGLN2, TANGO6, TAOK1, TARDBP, TASP1, TAX1BP1, TAX1BP3, TBC1D15, TBC1D19, TBC1D2B, TBC1D8, TBC1D8B, TBCEL, TBL1XR1, TCEAL7, TCEANC2, TCERG1, TCF4, TCF7, TCF7L2, TDG, TDP2, TDRP, TENM1, TENT2, TENT4A, TENT5A, TENT5C, TEX261, TFAP2A, TFPI2, TGFBR1, TGFBR3, THAP1, THBS2, THEM6, THNSL1, THOC2, THRAP3, TIAM1, TIMM23, TIPRL, TJAP1, TLCD4, TLK2, TLN1, TM2D3, TM4SF1, TM9SF2, TM9SF3, TMBIM6, TMC7, TMCC2, TMCC3, TMCO1, TMED2, TMED3, TMED4, TMED5, TMED7, TMEM100, TMEM106B, TMEM123, TMEM126A, TMEM126B, TMEM132B, TMEM132C, TMEM14A, TMEM14C, TMEM164, TMEM165, TMEM167B, TMEM168, TMEM178B, TMEM200A, TMEM230, TMEM232, TMEM237, TMEM242, TMEM245, TMEM260, TMEM33, TMEM68, TMEM87A, TMF1, TMPO, TMSB4Y, TMTC3, TMUB1, TMX1, TMX4, TNFAIP3, TNFRSF11B, TNFRSF1A, TNFSF9, TNIP2, TNRC6B, TNS3, TOB2, TOGARAM1, TOMM20, TOP2B, TOPBP1, TOX, TP53, TPD52, TPK1, TPMT, TPP2, TPPP, TPR, TRAF3, TRAK2, TRAM1, TRANK1, TRAPPC10, TRAPPC13, TRAPPC14, TRAPPC3, TRHDE, TRIB2, TRIM14, TRIM2, TRIM25, TRIM33, TRIM36, TRIM37, TRIM44, TRIM59, TRIM66, TRIM8, TRIOBP, TRIP11, TRIQK, TRMT10C, TRMT1L, TRPC3, TRPS1, TRUB1, TSC1, TSC22D2, TSC22D3, TSEN15, TSEN2, TSHZ1, TSPAN13, TSPAN18, TSPAN6, TSTD2, TTC13, TTC14, TTC19, TTC3, TTC33, TTC39B, TTL, TTLL7, TUBA1A, TUBB4B, TULP4, TUSC3, TUT4, TWF1, TXNIP, TXNRD3, TYW2, TYW3, U2SURP, UBA2, UBA6, UBASH3B, UBE2D2, UBE2D3, UBE2E3, UBE2H, UBE2K, UBE2T, UBE2V2, UBE3C, UBE4A, UBE4B, UBFD1, UBL3, UBLCP1, UBN2, UBQLN1, UBQLN2, UBR3, UBR4, UBTD2, UBXN4, UBXN7, UCK2, UFM1, UHMK1, UMPS, UNC119B, UNC5C, UQCC2, UQCC6, UQCRB, UQCRQ, USH2A, USP12, USP15, USP2, USP28, USP32, USP33, USP34, USP37, USP45, USP47, USP48, USP9X, USP9Y, UST, UTP11, UTP15, UTP18, UTP20, UTS2B, UVRAG, VAMP4, VAMP7, VANGL2, VAPB, VASP, VAT1L, VCAN, VCF1, VCPKMT, VDAC1, VEGFA, VEZF1, VIP, VIRMA, VKORC1L1, VLDLR, VMA21, VPS13A, VPS13B, VPS13C, VPS36, VPS37A, VPS41, VPS4B, VPS54, VTA1, VXN, WASL, WBP1L, WDPCP, WDR26, WDR33, WDR35, WDR36, WDR43, WDR47, WDR7, WDR75, WDR89, WEE1, WRNIP1, WWC3, XIAP, XKR7, XPNPEP3, XPO1, XPO4, XPOT, XPR1, XRCC4, XRCC5, XRCC6, XRN1, XYLT2, YAF2, YES1, YIPF4, YME1L1, YOD1, YPEL2, YPEL5, YWHAG, YWHAQ, YWHAZ, ZBED5, ZBED8, ZBTB11, ZBTB18, ZBTB26, ZBTB37, ZBTB38, ZBTB41, ZBTB49, ZBTB6, ZBTB7A, ZC2HC1A, ZC2HC1C, ZC3H12C, ZC3H15, ZC3H6, ZC3H7B, ZC3HAV1, ZC3HC1, ZC4H2, ZCCHC24, ZDHHC17, ZDHHC21, ZDHHC23, ZDHHC8, ZEB2, ZFAND1, ZFAND5, ZFC3H1, ZFHX4, ZFP36, ZFP36L1, ZFP36L2, ZFP62, ZFP90, ZFP91, ZFPM2, ZFR, ZFYVE16, ZFYVE26, ZHX1, ZHX2, ZHX3, ZKSCAN5, ZMAT2, ZMAT3, ZMYM2, ZMYM4, ZMYND11, ZNF10, ZNF100, ZNF106, ZNF114, ZNF12, ZNF124, ZNF136, ZNF138, ZNF140, ZNF169, ZNF181, ZNF195, ZNF207, ZNF208, ZNF217, ZNF224, ZNF227, ZNF24, ZNF25, ZNF250, ZNF254, ZNF260, ZNF268, ZNF273, ZNF28, ZNF280C, ZNF280D, ZNF281, ZNF287, ZNF292, ZNF3, ZNF30, ZNF302, ZNF33A, ZNF341, ZNF354B, ZNF354C, ZNF365, ZNF41, ZNF415, ZNF43, ZNF431, ZNF449, ZNF460, ZNF470, ZNF483, ZNF491, ZNF493, ZNF506, ZNF507, ZNF510, ZNF536, ZNF544, ZNF567, ZNF568, ZNF569, ZNF615, ZNF627, ZNF638, ZNF644, ZNF652, ZNF655, ZNF667, ZNF674, ZNF680, ZNF701, ZNF704, ZNF711, ZNF717, ZNF721, ZNF740, ZNF75D, ZNF776, ZNF791, ZNF8, ZNF81, ZNF878, ZNF98, ZNRF2, ZRANB2, ZSCAN26, ZSWIM6, ZXDA, ZYG11B, ZZZ3

Column: supp_gr.255463.119_Supplemental_Table_S3.xlsx-1060_circRNAs_in_134_samples-Host_gene_symbol
Caption: Supplemental Material
Genes (762): AAGAB, AASS, AATF, ABCA3, ABHD2, ABL2, ACADM, ACAP2, ACSL3, ACVR2A, ADARB1, ADGRB3, ADGRL3, ADGRV1, AFF1, AFF2, AGAP1, AGTPBP1, AK5, AKAP12, AKAP7, AKT3, ALMS1, AMY2B, ANK3, ANKH, ANKIB1, ANKRD12, ANKRD13C, ANKRD17, ANKS1B, ANO4, AP3B2, APBB2, APC, APPL1, AQR, ARFGEF2, ARFGEF3, ARHGAP10, ARHGAP12, ARHGAP26, ARHGAP32, ARHGAP5, ARHGEF12, ARHGEF26, ARHGEF28, ARHGEF7, ARID1A, ARMC2, ARMH3, ARPP21, ASAP1, ASH1L, ASIC2, ASPH, ASPHD1, ASXL1, ATAD1, ATE1, ATF1, ATG5, ATP2B1, ATP2C1, ATP5F1C, ATP6V0A1, ATP8A2, ATP9A, ATP9B, ATRNL1, ATXN1, ATXN10, ATXN2, ATXN7, BACH1, BAZ2B, BBS9, BBX, BDP1, BEND6, BICD1, BIRC6, BMPER, BMPR2, BPTF, BRAF, BRD10, BRINP1, BRWD1, BRWD3, BTBD10, BTBD9, BUD23, C2CD5, CABYR, CACNA1A, CACNA1C, CACUL1, CAMK4, CAMSAP1, CAMSAP2, CAP2, CAPRIN1, CARMIL1, CARNMT1, CBFA2T2, CCDC126, CCDC66, CCDC7, CCDC88A, CCDC9, CCDC91, CCSER1, CCSER2, CDC42BPA, CDH20, CDK13, CDK14, CDK8, CDYL, CDYL2, CEP192, CEP70, CEP85, CEP85L, CERS6, CHD1L, CHD2, CHD6, CHSY1, CLASP1, CLIP4, CLNS1A, CLOCK, CLPX, CNTN1, CNTN5, CNTNAP5, COG2, COG6, COP1, CORO1C, COX5A, CPEB3, CPSF6, CREBBP, CRIM1, CRKL, CRPPA, CSGALNACT2, CSMD3, CSNK1G3, CTBP1, CTC1, CTCF, CTNND2, CUL5, CWC22, CWC27, CWF19L2, CYFIP2, CYP2U1, DBP, DCAF17, DCLK2, DCUN1D4, DDX17, DDX3Y, DEK, DENND1A, DENND1B, DENND4A, DENND5B, DGKB, DGKE, DGKH, DGKI, DHDDS, DHX34, DHX35, DLG1, DMD, DMXL2, DNAAF11, DNAI4, DNAJB12, DNAJC1, DNAJC3, DNAJC6, DNM3, DOCK1, DOCK4, DOP1B, DPYSL2, DTNA, DYM, DYNC1H1, DZIP3, ECPAS, EDIL3, EHBP1, EIF4G3, ELAVL2, ELF2, ELP3, EMC2, EML5, EML6, EPB41L2, EPB41L4B, EPS15, ERBIN, ERC1, ERC2, ERCC6L2, ERI3, ESYT2, ETFA, EVI5, EXOC6B, EXTL3, FAF1, FAM120A, FAM13B, FAM169A, FAM193B, FAM216A, FANCL, FARSA, FAT1, FAT3, FBXL17, FBXL4, FBXL5, FBXO7, FBXO9, FBXW4, FBXW7, FCHO2, FCHSD2, FER, FGD6, FGF14, FGGY, FIP1L1, FKBP8, FMN1, FNDC3A, FNDC3B, FOCAD, FOXJ3, FOXK2, FOXP1, FTO, FUT8, GABBR2, GABRB2, GABRG3, GALK2, GAPVD1, GARNL3, GAS7, GCN1, GDI2, GIGYF2, GINM1, GLB1, GLCCI1, GLS, GMPS, GNAO1, GNPTAB, GOLM2, GON4L, GPBP1, GPLD1, GRHPR, GRK4, GSK3B, HABP4, HACE1, HAGH, HDAC5, HDAC9, HDGFL3, HECTD4, HERC1, HERC4, HERPUD2, HIPK3, HMG20A, HMGCLL1, HNRNPM, HOMER1, HOOK3, HPS5, HTT, HYCC1, IBTK, ICA1, IDE, IFT57, ILKAP, INTS6L, IPO9, IQGAP1, ITCH, ITPKC, JPH1, KANSL1, KANSL1L, KAT6B, KATNAL2, KCNH7, KCNK2, KCNMA1, KCNN2, KDM1A, KDM4C, KHDRBS3, KIAA1549L, KIF3B, KLHDC10, KLHL24, KLHL8, KMT2C, KMT2E, KPNA5, LARP1B, LCLAT1, LDLRAD3, LIFR, LMBR1, LMBRD1, LMTK2, LONP2, LPAR1, LPGAT1, LPXN, LRBA, LRCH1, LRP6, LRRC49, LRRC7, LZIC, MAGI1, MAGI2, MAN1A2, MAN2A1, MANBA, MAP3K5, MAP7, MAPK8, MAPK9, MBOAT2, MCF2L2, MCTP1, MDGA2, MED12L, MEF2C, MEIS3, METTL3, MFN2, MGA, MIB1, MIGA1, MINDY3, MLH3, MLIP, MNAT1, MRPS35, MSH3, MSRA, MTA3, MTCL1, MTO1, MVB12B, MYO1E, MYO9A, MYT1L, N4BP2L2, NAB1, NADK2, NALCN, NAPB, NAPEPLD, NARS2, NAV3, NBAS, NCAM2, NCAN, NCEH1, NCOA2, NCOA3, NCOR2, NDST3, NDUFA10, NDUFB2, NECTIN3, NEDD4L, NELL1, NELL2, NEMF, NETO2, NEURL1, NFASC, NFATC3, NFIB, NIPBL, NLGN4X, NLK, NME7, NOL10, NPAS3, NRDC, NRIP1, NRXN1, NRXN2, NSD1, NSD2, NTRK2, NTRK3, NUP42, OGA, OGDH, ORC5, OSBPL1A, PACRGL, PAFAH1B2, PAIP2, PAK3, PAK5, PALS1, PAN3, PAPOLA, PAPSS1, PARP8, PCCA, PCDH7, PCMTD1, PCNX2, PDE1C, PDE4B, PDE4D, PDE7B, PDE8A, PEAK1, PEX3, PEX5L, PEX6, PGAP1, PHACTR1, PHACTR3, PHAX, PHC3, PHF21A, PHF8, PHIP, PHKB, PI4KB, PICALM, PIK3C3, PIK3R1, PITPNB, PITPNC1, PKN1, PLCL2, PLEKHM3, PLPBP, PLPPR4, PLPPR5, PMS1, PNN, POLI, PPHLN1, PPIL4, PPP1R12A, PPP1R13B, PPP2R2B, PPP4R1, PPP4R3A, PPP6R2, PPWD1, PREX2, PRKACB, PRKAR1B, PRKCA, PRKCB, PSD3, PSEN1, PSMA7, PSMB1, PSMD5, PTBP3, PTK2, PTN, PTPN13, PTPN4, PTPRA, PTPRK, PTPRR, PUM2, QKI, QSER1, R3HDM1, RAB23, RAB2A, RAB3IP, RAB6A, RANBP17, RANBP2, RANBP9, RAPGEF5, RARS1, RASA2, RASAL2, RASGRP1, RBFOX1, RBM23, RBM26, RBM33, RBM39, RBM6, REEP1, RELL1, REPS1, REPS2, RERE, REV1, RFC1, RGS7, RHBDD1, RHOBTB3, RIC3, RIC8B, RICTOR, RILPL1, RIMBP2, RIMS1, RIMS2, RLF, RMDN3, RNASEH2B, RNF111, RNF13, RNF138, RNF169, RNF19A, RNF19B, RNF24, RNGTT, ROCK1, RPAP2, RPRD1A, RPRD1B, RPS6KC1, RSF1, RSRC1, RSU1, RTN4, RUFY2, RUSC2, RYK, SAFB2, SAMD4A, SANBR, SATB1, SATB2, SCAF8, SCAP, SCLT1, SCMH1, SCN8A, SDCCAG8, SDF4, SEC62, SENP6, SERGEF, SETD2, SETD3, SFMBT2, SGMS1, SGPL1, SH3GL3, SH3KBP1, SHKBP1, SHOC2, SHPRH, SIPA1L1, SIRT5, SKAP2, SKIL, SLAIN1, SLAIN2, SLC12A2, SLC25A16, SLC25A26, SLC2A13, SLC30A7, SLC37A3, SLC38A1, SLC38A9, SLC39A10, SLC45A4, SLC4A10, SLC4A7, SLC8A1, SMAD2, SMAD5, SMARCA5, SMC3, SMYD3, SND1, SNTB2, SNTG1, SNX11, SNX14, SOBP, SOS2, SPATA6, SPATA7, SPECC1, SPHKAP, SPIDR, SSBP2, SSX2IP, ST3GAL5, ST6GAL2, STAM, STAMBPL1, STARD3NL, STAU1, STAU2, STK39, STK40, STX6, STXBP5, STXBP5L, SUPT3H, SUV39H2, SV2B, SYNE1, SYT1, TACC1, TANC2, TASOR, TBC1D1, TBCD, TBCEL, TBCK, TBPL1, TCF4, TDRD3, TERF2, TIAM1, TIMMDC1, TJP1, TLE4, TLK1, TMCC1, TMEM116, TMEM132D, TMEM135, TMEM165, TMEM181, TMEM260, TMEM87A, TMOD2, TMOD3, TMTC2, TNFRSF21, TNIK, TNKS2, TNPO1, TNPO3, TNRC6B, TOP1, TPST1, TRIM2, TRIM33, TRIM9, TRIP12, TRPM7, TRPS1, TTBK2, TTC13, TTC28, TTC39C, TTLL11, TTLL7, TUBGCP3, TULP4, TUSC3, TUT4, TUT7, TXNDC16, UBAC2, UBAP2, UBE2G1, UBE2K, UBE3D, UBQLN1, UBR2, UBR3, UBR5, UBXN2A, UBXN4, UBXN7, UIMC1, UNC13C, UNC79, USF3, USP25, USP31, USP33, USP45, UTP18, UXS1, VAMP3, VAPB, VCAN, VMP1, VPS13A, VPS13C, VPS35L, VRK1, VRK2, WDR17, WDR7, WWC3, XPO1, XYLT1, YAF2, YPEL2, ZBTB20, ZBTB35, ZBTB44, ZC3H13, ZC3H6, ZCCHC2, ZDHHC21, ZFPM2, ZFX, ZFYVE16, ZHX3, ZKSCAN1, ZMYM2, ZMYM4, ZMYND11, ZNF148, ZNF236, ZNF292, ZNF362, ZNF483, ZNF608, ZNF609, ZNF638, ZNF800, ZNF827, ZNF841, ZSWIM5, ZZZ3
